Paper: PMC12867556
Gene lists read by software from the paper's tables and supplementary files (Rummagene). Names were converted to human gene symbols, whatever the organism studied; row order is not kept.

Column: BJR-15-2046-3758.152.BJR-2025-0203.R1.nxml-Table_II-Gene
Genes (8): COL1A1, CXCL9, FGF2, GAPDH, MMP9, PDGFA, PDGFB, VEGFA
